Gene lists read by software from the paper's tables and supplementary files (Rummagene). Names were converted to human gene symbols, whatever the organism studied; row order is not kept.

Genes (29): ZFHX3, LIFR, AFDN, PDGFRA, MYH11, RAD21, ERBB4, TNFAIP3, CD79A, PTEN, ARID1A, MAP3K13, KDR, SPEN, PPP2R1A, NBN, MYH9, KDM5C, KMT2C, EP300, TP53, PIK3CA, KEAP1, KRAS, FUS, NF2, CRTC3, TOP1, GATA3
Column: rsob-9-190052.nxml--cell_line
Caption: spectrum of mutations was analysed: MCF7, HCC1806, JIMT-1, T47D, BT-549, MDA-MB-231, CAMA-1 and ZR-75-1 (**table 1**)  Cancer-associated mutations in the breast cancer cell lines. Information was obtained from the online Catalogue of Somatic Mutations In Cancer (COSMIC) database. Only genes defined as being cancer associated by COSMIC are listedMCF7 breast, carcinoma, ER-PR-positive carcinomaEP300ERBB4FUSGATA3KMT2CMAP3K13MYH9PIK3CAHCC1806 breast, carcinoma, basal (triple-negative) carcinomaPIK3CA WTJIMT-1 breast (carcinoma; HER-positive carcinoma)TP53T47D breast, carcinoma, ductal carcinomaARID1AKDM5CMLLT4SPENCAMA-1 breast, carcinoma, luminal carcinomaPTENBT-549 breast, carcinoma, ductal carcinomaMDA-MB-231 breast, carcinoma, basal (triple-negative) carcinomaCD79ACRTC3NF2PDGFRAZR-75-1 breast, carcinomaHCC38 breast, carcinoma, ductalTOP1HCC1569 breast, carcinoma, HER-positiveNCI-H460 lung, carcinoma, large cell carcinomaKDRKEAP1KRASLIFRMYH11NBNPPP2R1ARAD21TNFAIP3ZFHX3HCC1500 breast, carcinoma, ER-PR-positive

Paper: PMC6501644
